Source: Rummagene, which extracts columns of genes from supplementary tables. Genes are given as human symbols even where the study used another organism, and not in the table's order.

Genes (8): MCM10, TTK, BUB1B, BUB1, CHEK1, KIF23, PLK4, DNA2
Column: fmolb-07-563922.nxml--Gene
Caption: the yellow module in the mRNAsi group for the subsequent analysis of featured genes (**Table 1**)  Featured genes after screeningBUB1BUB1BCHEK1DNA2KIF23MCM10PLK4TTK

Paper: PMC7576097
